Paper: PMC5343898
Gene lists read by software from the paper's tables and supplementary files (Rummagene). Names were converted to human gene symbols, whatever the organism studied; row order is not kept.

Column: ijms-18-00363.nxml--Gene
Caption: for these cells had been done. The markers most frequently investigated are presented in **Table 1**  Most frequently investigated biomarkers of all studies includedALDH1CA15-3CEACK19CTC enumerationEGFRERHER2PIK3CAPRRASSF1ATHBS-1TP53TWISTVEGFVEGFRVimentin
Genes (23): SFN, COL6A2, H3C3, PTEN, AKR1B1, XRCC5, IDH2, ARHGEF7, FGFR2, HOXB4, RASSF1, RASGRF2, ERBB2, APC, GPX7, RARB, AKT1, TP53, TMEFF2, GSTP1, FGFR1, PIK3CA, ESR1

Column: ijms-18-00363.nxml--Biomarker_Abbreviation
Genes (21): TP53, GSTP1, FGFR2, ARHGEF7, FGFR1, AKR1B1, TM6SF1, RASSF1, COL6A2, HOXB4, ERBB2, ESR1, RASGRF2, PTEN, GPX7, TMEFF2, IDH2, AKT1, PIK3CA, H3C3, APC

Column: ijms-18-00363.nxml--Biomarker
Genes (11): THBS1, KRT19, ERBB2, RASSF1, TWIST1, PIK3CA, VEGFA, KDR, TP53, ALDH1A1, EGFR
